Paper: PMC5522053
Source: Rummagene, which extracts columns of genes from supplementary tables. Genes are given as human symbols even where the study used another organism, and not in the table's order.

Column: oncotarget-08-42116-s002.docx-0-Symbol
Caption: FN1, HIPK3, PMP22, STC2, and ARPP19 between si-ERCC6L and si-Control groups (Figure 3A and **Supplementary Table 1**)
Genes (76): KRT13 C3orf38 BBX KIAA1191 NCKAP1 PTPRA DPY19L4 PRELID3B PAPSS2 FILIP1L TMEM64 ELP2 PARD6B MAPRE1 LYPLA1 DPYSL2 PURB LAMTOR5 TSEN34 ELF1 QKI AMMECR1 SMN1 FN1 VPS26A KMT5A SSR1 ARF4 C3orf70 HIGD1A SPOPL SLC2A1 PRPF18 GPRC5A PTP4A2 UBE2D2 LMNB1 ARPP19 MSMO1 GANAB SLC7A2 HIPK3 MZT2A SERINC1 L1CAM RAB31 DEGS1 RAP2C XBP1 XPO4 RTN4 KRAS SNRPC ABCF2 UHMK1 PITRM1 KIF5B OTUD4 PCNX3 COX5A DCTN5 PKIB UNKL ERCC6L LRRC8B COX6C HSPB8 RIOX1 ZDHHC20 FBXW11 GMNN PMP22 CEMIP2 MZT2B RNF4 STC2
